Paper: PMC3880905
Gene lists read by software from the paper's tables and supplementary files (Rummagene). Names were converted to human gene symbols, whatever the organism studied; row order is not kept.

Column: flgastro-2013-100329.nxml--Gene_or_group_of_genes
Caption: average of 80 mutations in any single CRC, highlighting the heterogeneity of the disease.6 **Table 2**  Examples of gene mutations implicated in CRCAPCTP53RASBRAFPIK3CAMLH1, MSH2, MSH6, PMS2EPCAMMYH
Genes (6): APC, BRAF, EPCAM, MUTYH, PIK3CA, TP53
